Paper: PMC11148169
Source: Rummagene, which extracts columns of genes from supplementary tables. Genes are given as human symbols even where the study used another organism, and not in the table's order.

Column: 41598_2024_62155_MOESM4_ESM.xlsx-Kruskal-Wallis_Test-Cytokine
Genes (8): CALCA, CCL2, CCL5, IFNG, IL10, IL13, IL6, IL9
